Paper: PMC10071012
Gene lists read by software from the paper's tables and supplementary files (Rummagene). Names were converted to human gene symbols, whatever the organism studied; row order is not kept.

Column: Table_2.docx-0-Final_Gene
Caption: LASSO results of prognostic genes.The list of differentially expressed genes (DEGs)  Click here for additional data file
Genes (6): ALDH6A1 CAPN12 CYS1 MSC QRFPR TRIB3

Column: Table_1.xls-finalDEG_KIRC-Symbol
Caption: The flow chart of this study is shown in **Supplementary Figure S1A**  The list of differentially expressed genes (DEGs)  Click here for additional data file
Genes (522): ABAT ABCC3 ACAN ACKR3 ACP3 ACSF2 ACY1 ADGRF1 ADH1B ADH1C ADM ADORA3 AFM AGR2 AHNAK2 AIF1L ALB ALDH1A2 ALDH6A1 ALDOB ALDOC ALS2CL ANGPT2 ANGPTL1 ANGPTL4 ANK2 ANKRD2 ANXA3 AOAH AP1M2 APBB1IP APLN APOC1 APOLD1 AQP2 AQP6 ARG2 ARL4D ARMH4 ASPNAT ASS1 ATP1A1 ATP6V0A4 ATP6V0D2 ATP6V1B1 ATP6V1C2 ATP6V1G3 AVPR2 B4GALNT3 BARX2 BDH1 BHLHE41 BICDL1 BMP7 BMPR1B BSND BSPRY C16orf89 C1QA C1QB C1QC C1orf116 C1orf162 C1orf226 C3 C4A C4B C5orf46 C7 CA4 CA8 CA9 CALB1 CALCA CALHM6 CAPN12 CAPS CASR CAV1 CAV2 CCL18 CCL4 CCL5 CCND1 CD2 CD27 CD300A CD36 CD37 CD3D CD3E CD48 CD52 CD68 CD70 CD8A CDC50B CDCA2 CDH3 CDK18 CDKN2A CEL CES4A CGN CGNL1 CGREF1 CHGB CHL1 CHRDL1 CKMT1A CKMT1B CKMT2 CLCNKA CLCNKB CLDN10 CLDN14 CLDN16 CLDN19 CLDN8 CLIC5 CNKSR1 CNTN1 COBLL1 COL1A1 COL23A1 COL4A3 COL8A1 COL9A2 CORO1A COX4I2 COXFA4L2 CP CPAMD8 CRABP1 CREB3L3 CRHBP CRIPTO CRYAA CSPG4 CST7 CTHRC1 CTSS CTSW CTXN3 CWH43 CXCL10 CXCL9 CYP27B1 CYP2B6 CYP2J2 CYP4F2 CYS1 DCN DCXR DDN DEFB1 DEPP1 DIO1 DIRAS2 DLL4 DMRT2 DNAH11 DNASE1 DNASE1L3 DNER DOC2A DPEP1 DUSP15 DUSP9 ECRG4 EFHD1 EGF EGLN3 EHD2 EHF ELF5 EMX1 ENO2 ENPP3 ENPP6 EPB41L4B EPCAM EPN3 EPS8L1 ERBB4 ERP27 ESM1 ESRP1 ESRRB ESRRG EVI2B F11 FABP1 FABP6 FABP7 FAM151A FAM167A FAM3B FBLN5 FBXO2 FCER1G FCGR1A FCGR3A FGF1 FGF9 FN1 FOLR3 FOXI1 FPR3 FREM1 FXYD4 GABRA2 GABRD GAL3ST4 GALNT3 GAS2L3 GATA3 GBP5 GCGR GGT6 GJC1 GLDC GMPR GNLY GP2 GPAT3 GPC3 GPRC5A GRB14 GRHL2 GRIK5 GSTM3 GZMK HEPACAM2 HHLA2 HILPDA HK2 HLA-DPB1 HLA-DQA1 HLA-DQB1 HLA-DQB2 HLA-F HLA-G HMGCS2 HMOX1 HOXB6 HOXB8 HOXB9 HPD HPGD HRG HRH2 HS6ST2 HSD11B2 HSF4 HSPA2 HSPB7 HSPB8 IDO1 IGFBP2 IGFBP3 IGSF6 IL2RB IL33R INHBB INPP5J INSYN1 IRX1 IRX2 ITGAX ITGB2 ITGB6 KCNE3 KCNJ1 KCNJ10 KCNMA1 KISS1R KLK6 KLK7 KNG1 KRABD3 KRT7 L1CAM LAD1 LAIR1 LAMA4 LAPTM5 LCN2 LCP1 LDHD LGI4 LHX1 LILRB4 LIPH LOC102724652 LOX LOXL2 LPCAT1 LRRN2 LSP1 LST1 LUM LY86 LYPD6B LYZ LZTS3 MAB21L4 MAL MAL2 MAN1C1 MAP6 MCAM MCCD1 MECOM MOXD1 MPPED2 MS4A6A MS4A7 MSC MT1F MT1G MT1H MTURN MUC1 MUC15 MYEOV MYO3B NAPSA NDNF NEK6 NELL1 NETO2 NHLRC4 NKG7 NNMT NOL3 NPHS1 NPHS2 NPTX2 NR0B2 NRK NTNG1 NUPR2 NXPH4 OGDHL OLFM4 OLFML2A OLFML2B OR2I1 PAH PAPPA2 PARVG PCK1 PCP4 PCSK1N PCSK6 PDE1A PDGFRA PFKP PGAM2 PGF PHKA2 PHYHD1 PIGR PLA2G4F PLCXD2 PLEKHB1 PLG PLIN2 PLK2 PLPP4 PLPPR1 PLXDC1 PNCK PNMA2 PPP1R1A PPP1R1B PRF1 PROM1 PROM2 PRR15 PRR35 PRRG2 PSAT1 PSORS1C1 PTGDS PTGER1 PTGER3 PTH1R PTHLH PVALB QRFPR RAB25 RAB42 RALYL RANBP3L RAP1GAP RAPGEF3 RASD1 RASL11B REEP6 RGS1 RGS5 RHBG RHCG RNASET2 RNF150 S100A14 S100A2 SAP30 SCARB1 SCD SCGN SCIN SCNN1A SCNN1B SDS SELPLG SEMA3B SEMA5B SERPINA5 SEZ6L2 SFRP1 SH3GL2 SHISA3 SIM1 SIM2 SLAMF7 SLC12A1 SLC12A3 SLC13A2 SLC13A3 SLC15A2 SLC16A1 SLC16A3 SLC16A5 SLC17A3 SLC17A4 SLC22A12 SLC22A6 SLC22A7 SLC22A8 SLC26A7 SLC28A1 SLC29A2 SLC2A5 SLC30A2 SLC34A1 SLC36A2 SLC44A4 SLC4A1 SLC4A11 SLC4A9 SLC52A3 SLC5A2 SLC60A1 SLC6A3 SLC7A8 SLC9A3 SLPI SMIM22 SOST SOSTDC1 SPAG4 SPARC SPI1 SPINK1 SPTBN2 ST8SIA4 STAP1 STC2 SUSD4 SYT7 TACSTD2 TCEAL2 TCF21 TCIM TFAP2A TFAP2B TFCP2L1 TGFBI TJP3 TMC4 TMCC1 TMEM178A TMEM213 TMEM45A TMEM45B TMEM52B TMEM61 TMEM72 TMEM91 TMPRSS2 TMPRSS4 TNFAIP6 TNFRSF4 TNFSF9 TNNC1 TNNT2 TOX3 TREM2 TRIB3 TRNP1 TRPV6 TSPAN8 TUBB2B TYMP TYMS TYRP1 UBD UBE2C UCHL1 UPP2 VCAN VEGFA VIM VTCN1 VWF WFDC2 WNK4 XPNPEP2 ZNF395

Column: Table_14.xlsx-fisherResult_diff-Gene
Caption: Significantly different mutated genes of high and low-risk score groups  Click here for additional data file
Genes (114): ACLY AHR AKAP13 AKIP1 ALDH1A1 ANKH ANKRD36 ANXA10 APC ARHGAP5 ASCC3 BANK1 BCAR3 BLTP3B CD180 CDCA2 CDH18 CHD1 CHD4 CHD5 CLASP1 CLSTN3 COL24A1 COPA CPEB4 DBH DCSTAMP DIP2A DNAJB4 DNAJC13 DNMT3A DOCK7 DUS2 DYNC1H1 DYNC2H1 EIF2AK2 EIF2AK4 ELF2 EPHA5 FAM135A FANCA FERMT2 GALNT13 GNPTAB GPATCH8 HIF1A HIVEP2 HMCN1 HTT IGDCC3 IWS1 KCTD10 KDM5C LARP4 LRIG2 LRPPRC LRRIQ1 LRRK2 MKRN3 MORC4 MROH9 MTMR10 MYBL2 MYH14 MYH4 MYO15A NALCN NDST4 NOL11 NOTCH2 NSD1 NUP205 OCA2 OR2L8 PASD1 PITPNM2 PROC PTEN REV3L ROBO2 RSF1 RTTN RYR2 SALL1 SCLT1 SCN10A SETD2 SIGLEC11 SLC38A10 SLC5A11 SLF2 SMARCAL1 SMCHD1 SPECC1 SPTBN1 SRRT STAG2 SYNJ1 TMTC2 TNRC6B TRPM2 TSHZ3 TSPOAP1 TTN UBR4 USH2A VAV1 VLDLR ZFPM2 ZFX ZGRF1 ZNF451 ZNF543 ZNF804A
